Paper: PMC9985331
Source: Rummagene, which extracts columns of genes from supplementary tables. Genes are given as human symbols even where the study used another organism, and not in the table's order.

Column: baad009.nxml--CRISPR_KO
Caption: and IL17C downregulate the expression of MEG3 based on the LINCS L1000 CRISPR-KO data (**Table 3**)  Top five L1000 small molecules predicted to downregulate the expression of MEG3PIGWTUBD1AJUBAIL17RBIL17C
Genes (5): PIGW, IL17RB, TUBD1, IL17C, AJUBA
